Source: Rummagene, which extracts columns of genes from supplementary tables. Genes are given as human symbols even where the study used another organism, and not in the table's order.

Genes (9): LRP8, ZNF574, CFAP46, ZNF507, ARHGEF19, DDX24, TIE1, UTP11, METTL13
Column: tlcr-13-03-512.nxml-Table_2-Gene

Genes (27): BLTP1, HLA-DRB5, FANCD2, CHRNA3, MCCD1, IL13, OTULINL, NOSTRIN, PROM1, NFKBIL1, CHRNA5, IL33R, TNXB, EHMT2, D2HGDH, ANKRD36, TUBB, IL2, TSLP, FLG, BTNL2, PRKRA, TRIM31, CLPTM1L, HLA-B, VARS1, TERT
Column: tlcr-13-03-512-supplementary.pdf-1-Gene

Genes (27): HLA-DQB2, CHRNA5, TEF, STAT6, HIGD1B, PSMD3, CLEC16A, TAP2, NPAS3, HLA-DQB1, JAK2, MUC5AC, SRSF2, TAP1, MOGAT2, DNAJB13, MUC16, SFMBT2, GSDMB, IL4R, NUGGC, CNGB3, HLA-DQA1, MYRF, SMAD3, SERPINA1, IL33
Column: tlcr-13-03-512-supplementary.pdf-2-Gene

Genes (39): ELF2, DTNA, CD79B, TARM1, ZNF274, JAK2, MOSPD3, THNSL1, TTK, SPINK7, PSMB6, PHB1, LMNA, NOTCH4, VKORC1, D2HGDH, TSN, DNAJC17, LACRT, ESPL1, HLA-DQA2, TSBP1, CATSPER3, LYL1, C10orf71, COL5A2, SLC39A5, DPM2, OR6S1, HSD3B7, CPNE1, OR2T8, TNXB, NOAZFP, TERT, SLFN5, SRSF2, LCE2C, HEPACAM2
Column: tlcr-13-03-512-supplementary.pdf-3-Gene

Genes (38): FAIM2, WDR19, GET4, KLHL11, YPEL4, ELAVL1, SGMS1, SPHK2, OR2M4, ZNF233, RAD17, C6orf15, DTWD2, PTCHD3, ARL8A, PLCB3, SLC35D4, CD38, RETN, S100A13, PLG, NDST3, GPR45, OR13F1, TEDDM1, HLA-DRB1, UIMC1, CDH8, FAM163B, KCNK17, RECK, ATP2A3, CD37, TPP1, GPX2, IGFN1, TEX29, OR2T4
Column: tlcr-13-03-512-supplementary.pdf-4-Gene

Genes (9): LY6G6C, POT1, ELL, CCNY, RCAN2, FBXO27, ARHGDIG, ANXA8, SZT2
Column: tlcr-13-03-512-supplementary.pdf-5-Gene

Paper: PMC11002514
